Paper: PMC13720023
Gene lists read by software from the paper's tables and supplementary files (Rummagene). Names were converted to human gene symbols, whatever the organism studied; row order is not kept.

Column: 41419_2026_9166_MOESM1_ESM.docx-2-Name
Genes (12): METTL8, MYO18A, NBAS, RBM12, RBM12B, RBM25, RBM41, RBMS1, RBMS2, SCAF8, SLC7A11, SPEN

Column: 41419_2026_9166_MOESM1_ESM.docx-3-Name
Genes (7): FLNA, FLNB, GAPDH, MYH10, MYH9, SLC7A11, TOMM20
